Gene lists read by software from the paper's tables and supplementary files (Rummagene). Names were converted to human gene symbols, whatever the organism studied; row order is not kept.

Genes (57): ARID2 ASXL1 ASXL2 ATM ATRX BCOR BRAF BTG2 CBL CBLC CD58 CD79B CDC25C CREBBP DDX41 DNMT3A EP300 EZH2 FAS GATA2 GNB1 IDH2 IGLL5 JAK2 KDM6A KMT2C KMT2D KRAS NF1 NFE2 NOTCH2 NPM1 NRAS PDS5B PHF6 PPM1D PRF1 PRPF8 PTPN11 RB1 RBBP6 RUNX1 SETBP1 SETD1B SETD2 SF3B1 SH2B3 SPEN SRSF2 STAT3 STAT5B TET2 TP53 TRAF3 U2AF1 WT1 ZRSR2
Column: MCO2-7-e71129-s001.docx-2-Gene

Genes (12): ASXL1 BCOR DNMT3A ETV6 IDH2 KMT2C NF1 PPM1D TET2 U2AF1 U2AF2 ZRSR2
Column: MCO2-7-e71129-s001.docx-4-Gene

Genes (22): ABL1 ANKRD26 ARID1A ASXL1 ASXL2 ATG2B ATM B2M BCL2 BCL6 BCOR BCORL1 BIRC3 BRAF BRINP3 BTK CALR CARD11 CASP8 CBL CCND1 CCND2
Column: MCO2-7-e71129-s001.docx-10-Genes

Genes (22): CCR4 CD28 CD58 CD79B CDC25C CDKN1B CDKN2A CEBPA CNOT3 CREBBP CRLF2 CSF3R CSNK1A1 CUX1 CXCR4 DDX3X DDX41 DIS3 DNM2 DNMT3A DNMT3B EED
Column: MCO2-7-e71129-s001.docx-10-Genes_1

Genes (22): EP300 ETNK1 ETV6 EZH2 FAT1 FBXW7 FGFR3 FLT3 GATA1 GATA2 GATA3 GNA13 ID3 IDH1 IDH2 IKZF1 IL7R IRF4 JAK1 JAK2 NOTCH3 TENT5C
Column: MCO2-7-e71129-s001.docx-10-Genes_2

Genes (22): KDM6A KIT KLF2 KMT2A KMT2D KRAS MAP2K1 MAPK1 MAX MED12 MEF2B MPL MYC MYD88 NF1 NOTCH1 NOTCH2 NPM1 NRAS NT5C2 PAX5 PDGFRB
Column: MCO2-7-e71129-s001.docx-10-Genes_3

Genes (22): NOTCH4 PIGA PLCG1 PLCG2 PPM1D PRDM1 PRKCB PRPS1 PTEN PTPN11 RAD21 RBBP6 RELN RHOA RPL10 RUNX1 SETBP1 SETD2 SF1 SF3B1 SH2B3 SMC1A
Column: MCO2-7-e71129-s001.docx-10-Genes_4

Genes (22): NSD2 SPEN SRP72 SRSF2 STAG2 STAT3 STAT5B SUZ12 TAL1 TCF3 TERT TET2 TNFAIP3 TNFRSF14 TP53 TPMT TRAF3 U2AF1 USP7 WT1 XPO1 ZBTB7A
Column: MCO2-7-e71129-s001.docx-10-Genes_5

Genes (9): CCND3 EGR1 JAK3 PHF6 PRPF8 SMC3 ZMYM3 ZNF384 ZRSR2
Column: MCO2-7-e71129-s001.docx-10-Genes_6

Genes (38): ABCB1 ATG2B BCORL1 BTG1 BTK CD58 CEBPA CHD2 CTCF DNMT3B EGR1 EPHA7 FBXW7 GATA3 GNA13 HLA-A IDH2 IGLL5 JAK2 KMT2D MAP2K1 MCL1 NF1 NPM1 NT5C2 PIK3CD PRF1 PRKCB RAD21 SBDS SGK1 SMARCA4 STAT3 TCF3 TERT TRAF3 XBP1 XPO1
Column: MCO2-7-e71129-s001.docx-11-Genes

Genes (37): ABL1 ASXL1 ATM BIRC3 BTG2 CALR CD79A CHD8 CSF3R CUX1 DTX1 ELANE EPOR FGFR3 GFI1 GNAI2 HLA-C IKZF1 IRF8 JAK3 KRAS MAPK1 MED12 NFE2 NRAS P2RY8 PIK3R1 PRKD2 PTPN1 RASA2 SETBP1 SH2B3 SMC1A STAT5B TET1 U2AF1 ZAP70
Column: MCO2-7-e71129-s001.docx-11-Genes_1

Genes (38): ANKRD26 ASXL2 ATRX BLM CARD11 CCND3 CD79B CIITA CSMD1 CXCR4 DUSP2 EP300 ETNK1 FLT3 GNAS H1-4 HLA-DMB IKZF2 ITPKB JUNB KRT20 MAX MEF2B NFKBIA PALB2 PHF6 PIM1 PRKDC PTPN11 RB1 SETD1B SH2D1A SMC3 STAT6 TET2 TOX UBE2A ZBTB7A
Column: MCO2-7-e71129-s001.docx-11-Genes_2

Genes (38): APC B2M BCL6 BPGM CBL CCR4 CDC25C CDC50A CNOT3 CSNK1A1 CYLD EBF1 ETV6 FAT1 FOXO1 GNB1 H1-5 HNRNPK IKZF3 JAK1 KDM6A LCOR MFHAS1 MYCN NFKBIE PAX5 PIGA PIM2 PRPF8 PTPRD RBBP6 SETD2 SMO SRP72 SUFU TP53 UBR5 ZFP36L1
Column: MCO2-7-e71129-s001.docx-11-Genes_3

Genes (38): ARID1A BACH2 BCL7A BRAF CBLB CD28 CDKN1A CREBBP DDX3X DKC1 EED EZH2 FAT4 FYN GSKIP HAX1 HRAS IL7R KIT KMT2A LMO2 MPL MYD88 NOTCH1 PDGFRA PIK3CA PLCG1 PRPS1 RELN RRAGC SETDB1 SOCS1 SRSF2 SUZ12 TMSB4X TPMT USP7 ZMYM3
Column: MCO2-7-e71129-s001.docx-11-Genes_4

Genes (38): ARID1B BCL10 BCOR BRCA1 CBLC CDKN1B CDKN2B CRLF2 DDX41 DNM2 EGFR FBXO11 GAB2 H1-2 HUWE1 ID3 IRF2BP2 KLF2 KMT2B LTB MTOR MYOM2 NOTCH2 NSD2 PDGFRB PLCG2 PPM1D PSMB5 RHOA RUNX1 SF1 SP140 STAG2 SYK TENT5C TNFAIP3 VAV1 ZNF292
Column: MCO2-7-e71129-s001.docx-11-Genes_5

Genes (38): ARID2 BCL2 BRCA2 BRIP1 CCND1 CDKN2A CDKN2C CSF1R DIS3 DNMT3A EGLN1 FAS GATA1 GATA2 H1-3 HVCN1 IDH1 IRF4 KLHL6 KMT2C LYN MYC NOTCH3 NOTCH4 PDS5B POT1 PRDM1 PTEN RPL10 SAMHD1 SF3B1 SPEN TAL1 TBL1XR1 TNFRSF14 VHL WT1 ZRSR2
Column: MCO2-7-e71129-s001.docx-11-Genes_6

Paper: PMC13744647
